Paper: PMC12291482
Gene lists read by software from the paper's tables and supplementary files (Rummagene). Names were converted to human gene symbols, whatever the organism studied; row order is not kept.

Column: 12967_2025_6874_MOESM1_ESM.pdf-1-Fgr
Genes (22): RET KIT MATK TNK1 LCK SYK PTK2B SRMS MUSK ROR2 TXK JAK1 NTRK2 RYK JAK3 LTK ROS1 NGFR MET JAK2 FRK ROR1
